Gene lists read by software from the paper's tables and supplementary files (Rummagene). Names were converted to human gene symbols, whatever the organism studied; row order is not kept.

Genes (221): NPC2, HLA-A, SERPINA3, FAM13C, AMOT, LHFPL2, PSMB8, CTSF, URB2, AMD1, TAMALIN, ARL8B, SLC23A2, IFIH1, SERPINA1, B2M, CRYBB1, SLC15A4, CLN5, MOBP, PAFAH2, CD9, FCER1G, TPP1, PRPF18, TMED3, KRT17, PSMB9, P2RY12, PRKCA, STMN4, C15orf61, COL4A2, VAV1, NPRL2, MKRN1, KRT24, C11orf98, POLD3, VAMP5, SATB1, MED23, GRN, SF3B4, VSTM2A, SELENOF, DDX39A, S100A13, FAM135B, CIC, PABPN1, SCUBE1, PTPRC, NPC1, DAPK2, PTTG1IP, HDHD2, HEXB, GBP2, LSP1, LAMP2, PLXDC1, SPRY2, OPALIN, GBP7, TUBA1A, SCARB2, MYO6, YY1, EEF2K, THRSP, CTSZ, DPH2, CTSH, P2RY1, CTSC, TRMT5, IFIT3, RAB40C, SSTR2, MPZ, RAMP1, MYH6, PSAP, LAMTOR5, THBS1, COXFA4L3, KCNJ16, SERPINA6, LGALS3BP, NKIRAS2, CTSD, REXO4, PRX, DDX3Y, PTPN3, TMEM106B, UNC5B, ITIH3, UAP1, KCNJ10, MYDGF, CD68, RPL7L1, CHRM1, STAT1, TMEM178B, CROCC, DSCAML1, KCNH7, C1QA, SRP19, PRAG1, C1QTNF5, PHLDA3, PLP1, C5, TCIRG1, LRRTM3, CDK8, SERPINB1, IL33, IRF2BP2, SHANK2, PARM1, NCAM1, CERS2, S100A1, GBP4, ADRA2A, CLGN, ZMYM2, C1QC, NPY, CLDN11, PSMB10, ISG15, HYPK, DHCR24, WDFY1, MECR, TNFRSF21, ASAH1, BCAS1, USF2, IFIT1B, DSP, PEX16, PDE4DIP, KRT78, GGT5, GTPBP4, PHRF1, CCDC92B, LRFN2, PPT1, STX3, RALGAPA2, CCP110, LAMP1, VPS9D1, DFFA, TBKBP1, LPAR1, USP22, RNF41, ATP2B3, SYNDIG1, SNX10, TAPBP, EDIL3, MBP, NAAA, IGSF1, ZFAND5, PTGDS, CENPE, CPTP, MGST1, C1orf50, FUCA1, ELAPOR1, NAGLU, DAB2IP, LYAR, KRT77, FABP5, A1BG, BCAR3, IGSF5, RIGI, DUSP22, APOA2, KRT82, CACFD1, STAG2, UAP1L1, PDE7B, EPHB6, SECISBP2L, PADI2, PRR18, STAT2, AIF1, C1QB, QNG1, MARCKSL1, DCLK1, CD63, FUCA2, LAMTOR1, EVI5, DNAJC6, MOG, P2RX4, PPM1B, PKP2, ABCG4, GOLGA7, PLIN4, RENBP
Column: 41598_2020_72075_MOESM2_ESM.xlsx-3M_SC_1_2_Fold-Unnamed_1
Caption: Supplementary file2

Genes (1368): HSD17B4, NQO1, SNCG, CRYAB, KANK4, B3GLCT, GALK1, ITGB2, KRT77, ATRAID, C1orf198, C1QC, RASSF2, KRT222, NPY, IGFBP7, TAOK3, CACNG2, A2M, RGMA, NSUN6, NDUFB4, CNTF, P2RX4, MAP2K6, MAP2K4, METTL14, ACVR1B, MSI1, RIMS1, NOP2, C11orf98, GSTP1, ABCD1, GPHN, COX4I2, TCEAL5, NUCB1, NUDT5, EPHX1, NPL, GAD2, INTS1, RRAS2, CACNA2D2, GNG3, AMDHD2, S100A1, FAM234A, MAPT, MEGF10, TAPBPL, RAB32, HOMER3, TBC1D9B, GLA, CTSH, UBE2D1, AHNAK2, PACSIN1, P4HTM, SRCIN1, SLC7A10, ZMYM4, PUM3, DMAC1, OPLAH, MANF, LDAH, SLC6A5, CCDC149, TULP3, CD109, RASGRP2, APOE, PAFAH2, GLIPR2, PPP2CA, HK2, COL1A2, DNAJC15, CDK8, ARPC1B, LMBRD1, B2M, S100A6, LAMTOR1, WDSUB1, PKIA, DOCK2, PNPLA7, COXFA4L3, GPAM, MYO1F, SDC4, CYB5R4, ASPG, CD151, CIT, TTC9C, TTC9, SULF2, IQGAP1, HSPA4L, PRPH, HSD11B1, TMT1A, MFAP3L, SLC44A2, PRKCB, MOG, GNAO1, TMED3, TM7SF2, NDUFB2, CYP27A1, VIM, KCTD8, GBP6, OSMR, TNS2, ASPH, MZT2A, ANXA3, NDUFAB1, LAMP5, FAM169A, APBB1IP, ABL1, FCGR2B, PLIN4, TPH2, RHOG, ACSBG1, STX3, GNPDA1, NCF2, ERBIN, CENPE, TMEFF1, ITGA5, NUDT18, PAPSS2, GNB4, GALNT17, MGAT5, PSMB8, EPB41L1, CMC2, RNF126, ENPP1, CNP, MYO1C, MVK, ZFYVE21, UFL1, INA, APPL2, PDLIM2, TJP1, FBXO4, PTPRC, PLD2, CASP3, EEF1A1, STK16, SCPEP1, CCK, TINAGL1, OXR1, IQGAP2, TGM1, SSH3, S100A10, P4HB, CLCN2, SLC12A5, HLA-A, AMER2, PPP1R14A, EPB41L3, DPP6, RHOC, TOGARAM1, VAV1, SVIP, XPO6, GORASP1, SNX5, PARVA, TRIR, GNAI1, GRN, GABRA5, SNAP25, APBB2, ANTXR1, NUP188, PTGR1, VAMP5, CST3, SLC1A4, C2orf72, FAM32A, PCDHGC5, RIMS3, CCP110, TSLIG1, LRIG1, GOLGA7B, C12orf43, ENTPD1, OLFM2, ASCC3, TMED10, LONP2, SIAE, SATB1, SLC39A14, MLC1, EXOSC7, PPP2R2C, GPT2, LPP, PTPN6, GSTM4, DCLK2, KTI12, ENO3, XKR6, VTI1A, CPQ, FDPS, CLIC1, RAB3C, HSPG2, SLC12A9, IGSF21, AMPD2, DNAJB14, TPPP, APOD, AKT3, RILPL1, RHOF, IFIT3, VASN, PTBP3, GALNS, PSAP, PANX2, LPCAT2, FUCA2, UTRN, MVD, SLC30A6, EPB41L5, GAS2, GSTO1, ATP11A, LPCAT3, HSPA12A, PNOC, VDAC2, UBE2V1, STOM, TIPE2, CPPED1, DHCR24, NLE1, ITGB5, NSDHL, NCAM1, SLC30A10, COL15A1, MARK4, SLC16A1, ABCA1, LCP1, CNNM4, STXBP2, HMGCS1, SV2C, CLK3, PNMA8B, GLB1, GAD1, RAB27B, ATP2B3, SHROOM1, CHI3L1, TPP1, ADAM23, GOLGA7, GPR17, SPG21, UPP1, MED22, FXYD1, CA3, ATP6AP1, ORMDL3, LDHA, MAP6, DHRS4, MDGA1, PALD1, PPM1B, BTBD17, CPNE1, RLBP1, ILK, KCNC3, SDCBP, NBR1, PDLIM4, SERPINH1, APRT, SERPINF2, LPCAT1, MICALL2, ME1, ATP2B2, LYSMD1, GUSB, FGGY, LSP1, CAPG, DYNC1I1, PDE1B, PLOD3, TFB1M, RPH3A, PAQR6, ARHGEF4, ERLIN2, GRB10, DDX21, ALDH4A1, GRM5, ANKS1A, NAGK, SOWAHC, CPNE4, CYP51A1, TNK2, PRMT7, PLBD2, CTSS, ANXA5, SARDH, UAP1L1, NRSN1, C7orf25, SYT11, ANK1, NDUFV3, C1QB, ACOX1, TM9SF3, PRDX4, CD34, STMN2, PRRT2, ACTN4, CRIP1, CLIC5, GSTK1, COCH, EIF4G3, CTSC, PLEKHB2, PTPN12, KIF1C, C9orf78, LIG3, NIBAN2, LGALS3, PML, RRAGC, DYNLL1, CALU, CDH12, HMG20A, VSTM2A, TLN1, CETN3, HS1BP3, ZDHHC2, CEP95, GLRB, DOCK1, GM2A, GRIA4, NDUFA8, FRS3, SCN7A, MAPKAPK2, PM20D1, PKM, KCNC4, MAST1, TAX1BP3, GCH1, KLK6, ABHD14B, URI1, SPAG1, DES, WDR19, PIP4P2, MAPK14, BAX, DCAF8, MRPL32, AIF1, MARK2, PON2, NOVA1, CTDSP1, CD180, ADHFE1, ALDH3A2, DCN, AQP4, CTSZ, IRF2BP1, ADD3, FCER1G, SCN1A, IGSF5, ITPKB, TRADD, AMT, ITGA6, PGAM2, SNRK, S100A16, GJC3, CCDC85A, KRT17, PARP4, VSTM2L, TMLHE, ANXA4, EMC2, HIKESHI, DRP2, FLNA, FYCO1, TPMT, HSPB8, NLN, ETNPPL, SCAMP2, CTNNA1, NPC1, PPP1R1C, S100A13, DCLK1, IFIH1, ERAP1, APLP2, STEAP2, FCHO2, CYB5D2, ARPP19, FABP5, PRPF18, KCTD17, CRMP1, COL6A1, PSMB9, HS6ST3, LGALS1, SPTLC2, ARHGDIB, SPARC, TBC1D7, COL6A3, PLXNC1, CHPT1, EPM2A, ANKS1B, BRSK1, DNAJC6, MTX3, RAPGEF3, SGPL1, AIF1L, TMEM106B, IDI1, MED23, PRRT3, USP53, BRMS1L, NAGA, KCNAB3, PKP2, SYNRG, PPP1R16B, CTBS, GPR37L1, TCIRG1, SLC38A2, CDK18, TSPAN2, ZNF23, ACAT2, DACT3, ACAD11, SLC13A5, DMTN, CNPY4, CACNA1A, PKD2, ARVCF, RIPK2, KIFC2, CYGB, DIPK2A, TRH, CNOT2, PLOD1, PCYT1B, P2RY1, KLC3, PLPPR3, RGS7, SPECC1, PCNP, SNCB, DSP, LRCH3, PSME1, TPPP3, L3HYPDH, CTSV, ENPP5, CDC42EP2, S100A4, CADPS, AJAP1, TSPAN14, GAB2, RETSAT, GGT5, SLC17A6, TMPO, PAK4, SYK, LRRC1, DNM2, G6PD, CDK5R1, CDH2, LYRM9, NHLRC2, NSMF, TUBB2A, CASP1, EIF4A1, SLC38A3, LUZP1, KIF16B, ARHGEF26, EIF4ENIF1, CLMN, NCOA5, IGLON5, BCAP29, PGGHG, KCNJ10, ADD1, SELENOF, AK3, TUBA8, CDH6, ARL6IP5, PFN2, PHF24, SLC4A7, RASA2, TOR1AIP1, CLEC2L, VCL, COQ8B, SLAIN2, RIDA, LAMA2, LHFPL2, ITGA3, NCSTN, RAB29, CHCHD4, DOC2A, SMTN, YAP1, SNX33, GABBR2, CTSF, VHL, GFRA2, ABCB6, ZFAND5, PKP4, PODXL2, NIP7, KRT24, PPIG, TSPYL4, ALDH1L1, COA3, FSD1L, TBR1, PMCH, TXNDC5, EZR, KIAA1217, TRAM1L1, DCUN1D2, GCAT, ELFN1, KPNA2, NAPRT, RHOB, NHERF1, PLEKHM2, DPP7, FAT1, DHDH, CD44, NMRAL1, HCLS1, DHRS1, DPY19L3, VAT1, RAPGEFL1, SYT12, RPL37, RAP1A, SRGAP1, HMOX1, SYNGR3, MPZ, LRRC8A, TMED4, TST, RYR3, GRIN3A, SLC32A1, GOLIM4, AP1S2, SEMA4B, SLC9A1, SYNPO2, POGLUT3, KANK2, LPAR1, PLPPR1, GPR37, GPX1, HEBP1, EXOSC4, KLHL3, PLEKHD1, CHL1, ACP2, AUH, IDH2, ARMCX4, UGDH, PON3, CHRM3, MCUR1, CORO6, CHRM1, PSD, GNS, GFAP, CD38, SLAIN1, PCSK2, PAQR4, KCNJ11, DYSF, SMG7, LXN, DAG1, ITIH3, OPCML, ECH1, SMPD2, ITPR2, CA5B, CBLN1, BIN2, JOSD2, SORL1, PLXNB3, PRKCE, PPP1R2, NAGLU, ST8SIA3, NCKAP1L, ANO10, SBDS, PRKAB2, BOD1, PLEKHO1, RGS12, TPM3, C18orf32, SAT2, BPTF, RIGI, PFKFB3, CAND2, ENTPD2, RUFY1, SELENBP1, CYFIP1, ARF3, CCM2, TAP2, KRT6B, DTNA, CYP4F12, SYN2, REM2, ARRB2, TMED5, CCDC90B, STT3B, NEGR1, UNC119B, SMG9, IGDCC4, ITIH5, FKBP5, PSMG3, PADI2, SPTB, KANK1, MPDU1, DAB2, MAN1B1, AVIL, HYPK, DDX3Y, CORO2A, TRIM56, PXK, RPS6KA2, TMEM263, MGST1, BDH2, RIMKLA, FADS2, MOB1B, SLC6A11, ADAM9, ENPP6, ZPR1, SRSF9, SCN4B, FABP7, TRIM67, COMT, DRAP1, BKGD, KCNIP3, BRAT1, IRF2BP2, MIEN1, PDIA4, NDUFB3, USP19, TPT1, VCAM1, FXYD7, TMEM205, ALG10, SH3PXD2B, CEPT1, ITGB1, NEFH, PRX, LMF1, GNG4, NIPSNAP3A, PENK, VWA1, FOXO1, AKAP12, ANKRD29, LAMP2, KCNA1, TTN, PTBP1, GLRX, EHD2, PSMB10, SLC6A1, PTPN1, OPALIN, ASAH1, TMEM256, CUEDC1, TMBIM6, IFT57, GULP1, MESD, PPIB, NIBAN1, ITIH4, DAD1, LAMTOR5, CPEB3, LSM3, TM9SF4, NCOR1, MYO6, GGCT, CDA, CTSD, SDHC, CAPNS1, TRIM16, CAMTA1, PGP, IVNS1ABP, ENPP4, PEPD, SCARB2, LRRC58, MANBA, GSDME, CKM, MYOF, CDK14, BCAS1, ARL8B, UBL3, RASGRP1, ANPEP, LMAN1, PBXIP1, F3, RHBDF1, PRPS2, AFAP1L2, MAP1B, DCXR, WIPI1, GALNT16, FADS1, NID2, SERPINB1, LUC7L, RAPGEF6, CEP128, BCCIP, AKR1B10, PGM2, ICAM1, RUFY2, SST, MAPK4, MTUS2, TMEM43, SLC25A53, ADAM17, BSG, MIF4GD, LDLR, IGSF9B, TRAF3, ITGAM, ENTPD5, COX7A2L, FUCA1, BAALC, LAP3, GABARAPL2, RIMS4, PTGIS, NXN, FAM168A, TBC1D10B, DUT, FCGR1A, GTF2A1, HHATL, CNOT4, RDH13, TGM2, SSH2, MAP2, LARP4, MYO9B, ATL1, FKBP9, PPT1, PNP, AFAP1, STAT6, KCNJ16, GPC6, AMPD3, AP5S1, ERO1A, SOAT1, UBE2O, ATG4D, SDSL, CXADR, NUDT7, SGIP1, PSME2, LDHD, CNPY3, GPC5, CD68, PARP3, FAM89B, NAAA, CYP20A1, FN1, GALNT1, LYN, ABHD4, MCUB, AKT2, VPS9D1, MSMO1, WFS1, GNPAT, TSC22D1, SLC9A6, ACAD10, CCDC92, HADHB, PCYT2, TMOD3, PLSCR4, CLU, COL12A1, DOCK9, MYLK, CAPN2, LAMC1, MCC, CAMK1D, PIN1, LYZ, MTTP, CRABP1, SLC26A6, LSAMP, PTP4A2, CYB5A, A1BG, MAN2B1, RAB22A, RNF141, MRPL40, RCN1, CTNNA3, CNPY2, POLD3, TAGLN, VANGL2, MAP7D2, P2RY12, AHNAK, MBP, SUMF2, FKBP1B, SCRG1, TKFC, LAMB1, AQP1, HMGCL, SLC25A18, KRT82, CDK5RAP3, CTSO, S100B, RRAGA, KCNC2, ANO6, CRYBB1, ANKRD13D, SH3RF1, EEF1D, SERPINA3, EPB41L4B, PLCD1, TAPBP, ARSB, EIF4H, COTL1, MAN2B2, HEXB, LGI4, TBC1D9, FERMT3, FAM13C, ATP11B, HGSNAT, CTSA, RAI1, GNAL, NDC1, PXN, PLEKHA2, PLEKHF2, NPC2, TTLL1, PTTG1IP, PLXNA4, SORBS3, PLEK, SYNPR, SERPINE2, VPS26C, PANK2, FAM107A, TOR1B, DBI, VSNL1, COLGALT1, PARVB, COL4A2, NEFL, CD200, LGI2, PEBP1, COMMD10, ZMPSTE24, AKAIN1, INPP5D, SLC5A3, PTGDS, CPNE8, FAIM2, MTHFSD, ATP5IF1, DPYD, ABCA3, CUL7, RAC3, KCND1, VTN, ALDH16A1, SS18L1, COL1A1, CYP7B1, NFKB2, HADHA, CMBL, LGALS3BP, FLNB, RNH1, IFIT1B, PALLD, ARK2N, DNAJB5, TTC1, SIL1, COL18A1, ALKBH5, HSP90B1, LIMA1, SNAP23, KICS2, DIRAS2, LIMS1, CTNNAL1, LAMA4, NRN1, ARHGAP25, TSC22D4, RRAS, GCDH, GDPD5, STMN4, CCDC28A, F13A1, SLC15A2, RNF130, RENBP, AHCYL2, FMOD, STARD3NL, EHD4, PPP2R5A, TRIM25, MOBP, SLC11A2, PTN, GSK3A, CWC22, ALDH1L2, SPG11, PUSL1, SLC27A2, DUSP28, BBOX1, SSR3, ZC2HC1A, HNRNPD, SIRT4, IGSF1, PPP1R11, PHYHD1, CDIP1, QTRT2, CAT, CDS1, RAB3IP, GPX7, CNN3, ZNF385A, APIP, RCN2, LRRC75A, SNPH, FARP1, SSR1, CDH8, RASGRF1, GIT1, LACTB2, CAMKK2, CD82, PLEKHA7, HECW2, PLXNB2, GNG2, PNKD, RNASE4, PITHD1, NT5C1A, SQOR, LGALS8, PDLIM5, SGTB, ACADS, NEU1, GSTA3, EEF1A2, CEND1, IGSF8, H2AX, S1PR5, UCHL1, DECR1, ANXA2, KRT78, GRIA3, ITGA7, MBNL2, P4HA1, DIRAS1, ZDHHC5, PLP1, PCSK1N, GLRA3, NATD1, ACSS3, RAB13, JAM2, TMEM108, SERPINA1, BIN1, STK3, REEP2, VPS26A, PRELP, HAPLN4, MAPRE3, RCBTB1, CAPZB, CASKIN1, ATP7A, NECAP2, CLN5, ANLN, TMED2, CSAD, PHRF1, TIMM10B, ELOVL4, RBP1, GALM, PVALB, LY6H, ADSS1, LYRM4, TPCN1, SEMA6D, STT3A, NOL3, PLPP4, EXTL2, GBP4, DAPK2, DHRS7B, RTN1, SLC27A1, MRC1, CD63, NAA10, GBP2, AZI2, PRDX6, SCN1B, RAI14, MYO1D, SUOX, ADCY6, HEXA, NUDT4, VAMP8, KHK, ORAI2, MYH9, RWDD4, CHST2, ILDR2, RAP1GAP, RPN1, BCAR3, HSPA2, ARL8A, OPRM1, RANBP3, EDEM3, CROCC, PGM5, MCL1, COBLL1, OAT, RAMP1, TLK2, SNX10, PTDSS1, C6orf47, TRIP10, SCN8A, NDRG4, C1QA, USP31, PHYH, RPAP3, ITM2B, SLC43A2, ASPNAT, TSPAN6, VASH1, OSTM1, MVP, SDHAF4, MYD88, MSN, CTH, SLC7A2, PHOSPHO1, GABRA3, NECTIN2, MAP3K12, PLAT, PAK1, LAMTOR2, FKBP7, SPON1, MICAL1, KCNC1, DHCR7, CAMKK1, PLAAT3, NDST1, DFFA, ZC3HAV1, TSC22D3, KIAA0513, GOSR1, UBE2J1, HSPB6, CAVIN1, CPNE2, DNM1L, XDH, TOM1L1, CCDC141, TIMCC, PRDX1, VMA22, CRTC1, TMED9, TMEM63A, KCNJ9, SZRD1, KHDRBS2, KHDRBS1, TOR1AIP2, GDAP2, ADIPOR1, IFT122, DDAH1, PIGG, CTSB, AP3B1, SYT2, GFPT1, SYNDIG1, NECAP1, RSU1, BOK, RELA, RUFY3, FXN, CD9, PRAG1, CACNB4, CRELD2, ATP6V0A2, GPNMB, RTN3, STMN1, CLGN, LAMP1, PWP1, QRSL1, PRR18, HYCC2, WASF2, SEC61A1, PLCD4, ALPL, MARCKSL1, C3, PYCARD, ABCC4, EML1, CNOT9, PYGL, KIF13B, TAGLN2, ABI3, BCL10, COMMD5, ALDH1A1, ZFYVE26, MTSS1, PON1, DDR1, AGT, CSRP2, PCDHGC3, SH3GL3, DYNLL2, HSPB1, SLC15A4, XRCC6, GSTM5
Column: 41598_2020_72075_MOESM2_ESM.xlsx-7M_SC_1_2_Fold-Unnamed_1
Caption: Supplementary file2

Genes (660): NPTXR, MARCKSL1, SLC37A4, CAPG, EXTL2, INTS11, PHLDA3, LAMA5, EID2, BORCS7, NAGLU, GPNMB, COL1A1, TBC1D30, CEPT1, FCGRT, VMA12, EDF1, SNCA, TBKBP1, BLOC1S1, MYDGF, MSI1, ARHGDIB, NPC1, GTF2A2, CHL1, KAZN, F3, RPL31, PON1, SUMO3, SLC20A1, DNAJA2, ALDH1A2, CDH6, BSCL2, SSH1, HSPB8, PNOC, ADK, LGI4, KRR1, STX2, HLA-A, SLC39A14, CPEB4, SOD3, C1orf50, STAT1, MSN, MORN4, PRXL2A, MIEN1, ABCA1, VAV1, UAP1, PPP1R2, CTSB, RBP1, MCUR1, ENTPD2, SAMD14, GGT5, CAMK2N1, ZC3HAV1, UPP1, FCGR2B, PLEKHM2, PON3, ATP1B1, YY1, DNAJC15, CHCHD10, GNS, UBE2V1, NCBP2, PRKCA, SHISA6, IGSF5, CHTF8, PIN4, ELAPOR1, PLIN4, VSTM2A, DERL1, S1PR5, ADAM17, KIAA1143, NOL3, PKN2, SZRD1, TMEM263, ZNRD2, TFB1M, TXNL4A, EPHX2, DHRS1, CDKN1B, GAS2, P2RY12, CALU, FAIM, ARF3, PLPPR2, KRT14, ACYP2, FDX2, RER1, AFAP1L2, MAP3K10, SPTLC1, SRP9, SLC1A2, SULF2, RAPGEF3, BCAS1, PPIA, RFESD, SPARC, EXOC3L4, PPP3R1, UNC5B, ISCU, VCAM1, GLA, PFN2, EPS8L2, SLC1A4, VIRMA, DEGS1, EVI2A, CTSA, CEP97, GALM, NPY, GPAM, ZNF22, FDFT1, HEXB, EIF4EBP2, RAPGEF6, PHKG1, C15orf40, SERPINE2, CROCC, SIAE, RENBP, MAIP1, S100A6, RALGPS2, SPRED2, PADI2, RRAGB, CCDC92B, MAP3K12, CDH20, RUFY3, LSP1, NAAA, C12orf57, ASPG, EFHD1, CLIC1, TTC9B, RNF34, PMCH, EPB41L3, FXN, CEP104, U2AF2, PFDN6, SNX10, STOM, PSAP, MFAP3L, FOXO3, MDH2, PRR18, TSLIG1, CENPE, ARSA, GLRX, MECR, CLN5, PPCDC, SGPL1, GLRX2, CTSS, GM2A, SNTB1, DPP7, C1QA, PLP1, RNF213, PRPF18, DLG1, OPRM1, CIT, SLC30A10, KHDRBS1, TMPO, INSRR, TGM1, TIMM9, CDC26, LAMP2, S100A13, PLPP3, NECAB3, SYK, PPP1R14A, ELAC1, SLC6A3, TIMM10, SERINC5, RTF2, ARL6IP5, ACAT2, ELOVL4, ABCA9, PTPN12, TMEM256, LSM6, BAG4, WIPF2, GUF1, GRN, RIPK2, SLAIN1, TAGLN2, SMTN, APTX, CHMP6, A1BG, DCLK2, MSMO1, FKBP1B, IFIT3, ANAPC1, GALNS, PVALB, RGS10, GSK3A, PSME1, H2BC26, SORCS1, DAG1, CTSF, PLEKHF2, CTSH, PPP1R1B, INPP5D, HPX, CYP7B1, CRYBB1, LRRN1, NECAP1, TAGLN3, STAT2, WIPF3, NDUFB3, KRT17, MLC1, MSRB2, GBP7, CNTF, SDHAF2, WDFY1, DOCK5, MITF, MAG, CRIP1, SCRG1, BOLA3, TPPP3, PNP, SLC43A2, NFKB2, ANKRD46, KGD4, AKR1B10, PIP4P1, KLC3, UBE2L3, NT5C1A, NDUFAB1, TRH, GNAO1, LAMTOR1, THBS4, SPG21, AIF1L, HOPX, USP30, TTYH3, PPP1R1C, KCTD21, PPM1B, P2RX4, KCTD2, APOA1, ARPC1B, SSH3, RLBP1, RASSF2, MORF4L1, TAGLN, MON1B, CHI3L1, CTSC, COX5A, ENO1, CFL2, NECAP2, TMEM106B, PPT1, CUTA, HLCS, HDGFL3, TXNL1, SUPT4H1, SERPINA3, EGFR, ALDH1L2, IL33, DDX3Y, TUBAL3, TSR2, UGDH, COA4, TAPBP, MAPRE1, UAP1L1, STAT3, GUSB, TSPAN33, SCARB2, GLB1, PCDHGB6, RTN4, TLCD3B, COXFA4L3, DYNLL1, CUEDC2, SAMD12, MYO9B, MDP1, RPS28, SLC7A11, RNF115, SOD2, NSD2, CHRM3, RIGI, INIP, LARP4, PJA2, BABAM2, INA, FZD3, SLC6A5, PCDH8, TTN, NUDT14, DCC, DAAM2, PLSCR4, ZDHHC9, PTPN5, CAMK2N2, MIF, APIP, SYNPO, UQCRFS1, TUBA8, S100A1, DECR1, UQCR10, SDHAF4, MRC1, COL4A2, DPYD, FMOD, KLHDC9, CPQ, OGFRL1, TSPAN14, PRR12, ARPP19, DCUN1D1, ANKRD26, SLITRK4, SNRPF, CD68, MBNL2, STRIP2, TTC8, PLEK, AREL1, SNX3, PTDSS2, TPT1, TCIRG1, MFGE8, JPT2, CFH, SFSWAP, SOD1, ABL1, DNAJC6, CKM, BOLA1, UBE2A, NPC2, ACVR1B, RAB36, FUCA1, NAGA, ICAM1, TPI1, ARHGAP10, TRIAP1, CSRP1, CCDC28A, VTN, KHNYN, CYGB, PTTG1IP, QNG1, HMOX1, ADD1, CSTB, RAMAC, PSMB10, PSME2, LAMP1, MT-ND4, GSTA3, CEP128, NCOR1, MAP4K2, KRT24, MT-ATP6, PNPLA7, LMF1, NDUFS6, STARD3NL, RGS9, SLC45A1, PIGG, SPATS2L, ACOX1, MCC, TPP1, TPCN1, FABP7, TMED10, NCAM1, HNRNPA0, FCER1G, MRPL50, BKGD, GTF2A1, SNCB, PHYKPL, SLC15A4, GLMN, ANKRD63, AAMDC, QTRT2, SRP19, TMED4, ATP5PF, CLDN11, ELOA, MGST1, TTLL7, WSB2, C19orf25, MDH1, CLDN10, CSRP2, OSMR, MAPK14, DNAJC5, PDCD5, GTPBP3, RPS21, HOMER3, FXYD7, YWHAZ, MAP6D1, GTF3C4, CLCN7, PAQR4, ACSF2, TRIM16, ACYP1, HSPE1, FAM107B, UBL5, GBP4, CASKIN2, GORASP1, SRCIN1, FKBP1A, NRSN1, APOE, TRAM1L1, HAPLN2, HEXA, NUDT5, SCAMP2, FAM107A, RNASE4, FUCA2, CNP, COX6B1, TSPAN2, PPP1R14C, PSMB9, CTSZ, LHFPL2, SUMO2, CTSO, GFAP, HEATR6, STMN1, RPL26, OAT, PHF5A, SELENOF, FXYD1, TMA7, SDC4, UBE2D2, CD180, ENSA, GLIPR2, UQCC3, NAPRT, EHMT2, APBB1IP, S100A4, PPP4R2, NDUFA2, CAPNS1, PTGIS, BIN1, CERS2, SDHB, AOX1, RWDD2A, CD63, MAP2, COX17, PCDHGA8, SMPDL3B, SERPINA1, LIMD2, PDCD6, SUMO1, SDR39U1, FLT1, ATP5IF1, CMC2, MICALL2, PCBD2, PLPP4, ARL8B, CCS, PRDX4, LGALS3BP, SOX10, TIMCC, KCTD6, NCF2, ATRAID, C1QC, THY1, PDYN, PRKCB, FBXO10, RCSD1, PHACTR4, CLU, DBI, MOG, DECR2, ZBED5, MRPL27, NHERF1, SLC16A7, CHCHD4, ASAH1, SEPSECS, ZDHHC2, PUM1, GBP2, C1QB, DDT, MYH10, S100A16, ACP2, BDNF, CRYAB, STARD13, CAMK2A, MCRIP1, LYZ, FAM168A, TSLIG2, TSC22D2, ANXA4, SCPEP1, NATD1, PDLIM4, TAP2, PITHD1, CACNA1I, ATOX1, JPT1, CFL1, PIP4P2, LGALS9B, CTSD, VAMP8, CYP27A1, CYP20A1, PDE10A, MIMS2, RAB29, ZC3HC1, CPNE8, PTPRS, NDUFV3, TAFA5, ABCB6, THRSP, KCNJ3, CSNK1G3, SH3BGRL3, AKAIN1, FRMPD1, LHPP, KICS2, STX3, TXN2, SMIM12, IFIT1B, CA5B, TGM2, UBQLN2, EDIL3, PSMB8, LMCD1, ERAP1, COL1A2, KIFC3
Column: 41598_2020_72075_MOESM2_ESM.xlsx-3m_Ctx_1_2_Fold_Change-Unnamed_1
Caption: Supplementary file2

Paper: PMC7495486
